Source: Rummagene, which extracts columns of genes from supplementary tables. Genes are given as human symbols even where the study used another organism, and not in the table's order.

Genes (1496): AAMDC, ABCA2, ABCA5, ABCB1, ABCG1, ABHD15, ABHD18, ABI3, ABT1, ACAA2, ACADM, ACD, ACOT2, ACOT7, ACOT8, ACOT9, ACTG1, ACTR1B, ADAM10, ADAM19, ADGRE5, ADH5, ADNP, ADPRS, AEBP2, AGAP2, AHI1, AHSA1, AIP, AK2, AKIRIN2, AKR1A1, AKR1B1, AKR7A2, ALAS1, ALDH9A1, ALDOA, ALG2, ALG3, ALG5, AMZ2, ANAPC1, ANAPC11, ANAPC7, ANKH, ANKRD13C, ANKRD39, ANKRD40, ANKRD54, ANP32A, ANTKMT, ANXA1, AOAH, AP2A1, APBA3, APOBEC3C, APOBEC3G, APOL2, ARAF, AREG, ARF4, ARF5, ARHGDIA, ARHGDIB, ARID3B, ARID4A, ARID4B, ARID5B, ARL16, ARL2, ARL6IP5, ARMCX6, ARPC3, ARPC5L, ARSA, ASCC2, ASL, ATF4, ATP10A, ATP1B3, ATP5F1C, ATP5MC3, ATP5PB, ATP6V0A2, ATP6V0D1, ATP6V0E1, ATP6V1D, ATP6V1E1, ATP6V1F, ATP6V1G1, ATP6V1H, ATP8A1, ATP8B4, ATRAID, AUP1, AUTS2, AZI2, B2M, B3GNT7, B4GALT1, B9D2, BAD, BANF1, BANP, BATF, BBX, BCAP31, BCL7B, BCLAF1, BEX2, BEX4, BHLHE40, BID, BIN1, BIN3, BLOC1S3, BLOC1S4, BOLA1, BORCS6, BORCS7, BPNT2, BPTF, BRAT1, BRD10, BRD3, BRD7, BRIX1, BRK1, BRMS1, BST2, BTBD6, BTF3, BUD23, BUD31, BZW1, C11orf21, C11orf58, C12orf57, C12orf75, C14orf119, C16orf54, C19orf25, C19orf53, C1QBP, C1orf122, C1orf56, C21orf91, C2orf76, CA5B, CACYBP, CALHM2, CALM1, CALM2, CALU, CAPG, CAPN12, CAPN7, CAPNS1, CARD19, CASK, CASP4, CASP8, CASS4, CBFA2T2, CBR4, CBX6, CCDC12, CCDC124, CCDC137, CCDC28A, CCDC47, CCDC59, CCDC90B, CCDC91, CCDC97, CCNDBP1, CCNH, CCNQ, CCNY, CCT3, CD2, CD226, CD247, CD300A, CD320, CD44, CD53, CD58, CD63, CD69, CD7, CD83, CD8B, CDAN1, CDC26, CDC34, CDC73, CDHR1, CDK10, CDK16, CDK17, CDK2AP2, CDK5RAP1, CDK6, CDK9, CDV3, CDYL, CEMIP2, CENPX, CEP57, CERK, CERS5, CETN2, CFAP20, CFAP298, CFAP36, CFAP97, CFDP1, CGGBP1, CHCHD2, CHD1L, CHLSN, CHMP1B, CHMP2A, CHMP2B, CHP1, CHPT1, CHRAC1, CHST11, CHST12, CIB1, CISD2, CITED2, CLEC2B, CLIC3, CLK1, CLNK, CLNS1A, CLPP, CLPX, CLSTN3, CLTA, CMC1, CMIP, CMTM7, CNEP1R1, CNIH1, CNIH4, CNNM3, CNOT2, CNOT6L, CNOT7, CNOT9, CNPY3, COA1, COA3, COA4, COA6, COMMD1, COMMD4, COMMD5, COMMD7, COMMD8, COMMD9, COMT, COPG1, COPS5, COPS6, COPS8, COQ4, COQ8A, CORO1A, COX4I1, COX5A, COX6A1, COX7A2L, CPNE1, CPNE7, CPT1A, CRELD2, CREM, CRIP2, CRNKL1, CRTAM, CRYZL1, CSNK2A1, CSRP1, CST7, CTBP2, CTDSPL2, CTNNBL1, CTR9, CTSA, CTSW, CUEDC2, CUL4A, CUTC, CWC22, CWC27, CXCR3, CXCR4, CXCR6, CXXC5, CYB561D2, CYCS, CYP20A1, CYP2R1, CYREN, CYSLTR1, CYSTM1, DAAM1, DAD1, DAZAP1, DCP1A, DCTN1, DCTN3, DCTN6, DCTPP1, DDB1, DDIT4, DDOST, DDRGK1, DDX23, DDX27, DDX46, DDX50, DDX55, DENND1B, DESI2, DGCR6L, DHRS3, DHRS7, DHX40, DHX8, DLST, DMAP1, DNAJB11, DNAJB6, DNAJC2, DNAJC21, DNAJC3, DNAJC4, DNAJC7, DNAJC8, DNMT1, DNMT3A, DOCK10, DPM1, DPM3, DPP9, DPY30, DRAP1, DTNB, DTNBP1, DUSP10, DUSP2, DUSP4, DVL3, DYNC1H1, DYNC2I1, DYNLL1, DYNLRB1, DYNLT1, DYNLT3, EAF1, EAPP, EBP, ECHDC1, ECHDC2, ECHS1, ECI2, EDEM1, EDF1, EED, EEF1A1, EHMT1, EI24, EID1, EIF1, EIF1AX, EIF2B5, EIF2S1, EIF3C, EIF3F, EIF3G, EIF3H, EIF3I, EIF4A3, EIF4B, EIF4E2, EIF5, EIF5A, EIF6, ELF1, ELF2, ELK3, ELK4, ELL, ELOA, ELOF1, ELOVL1, ELP2, ELP5, ELP6, EMB, EMC3, EMC4, EMC7, EMG1, EML2, ENO1, ENOSF1, ENPP1, EOLA2, EOMES, EPC1, EPG5, EPM2AIP1, EPS8L2, ERCC1, ERG28, ERGIC2, ERGIC3, ERH, ESD, ESYT2, ETFA, ETHE1, ETS1, EVA1B, EXO5, EXOSC6, EXOSC7, EYA3, F2R, FAM110A, FAM111A, FAM117A, FAM120AOS, FAM168B, FAM177A1, FAM193A, FAM204A, FAM32A, FAM3A, FAM50A, FAM76B, FARSA, FBXL15, FBXO34, FCER1G, FCRL6, FDPS, FGFBP2, FH, FHOD1, FIBP, FKBP11, FKBP3, FLYWCH1, FLYWCH2, FMNL3, FNBP1, FNIP1, FOS, FOSB, FOSL2, FRMD4B, FUBP1, FUNDC2, FUT8, FXYD5, GAB1, GABARAPL1, GABARAPL2, GADD45GIP1, GALNT1, GALNT11, GALNT6, GAPDH, GATA3, GATD3, GBA2, GBP4, GCNT1, GDAP2, GFM1, GHITM, GIMAP7, GLB1, GLG1, GLIPR1, GLRX2, GLRX3, GLRX5, GLS, GMEB1, GMPPA, GNLY, GNPTG, GOLGA8R, GOLIM4, GON4L, GOT2, GPATCH4, GPR108, GPR132, GPR171, GPR68, GPX4, GRPEL1, GRWD1, GSPT1, GSR, GSTK1, GSTP1, GTF2A2, GTF2B, GTF2E2, GTF2F1, GTF2F2, GTF2H5, GTF2IRD2B, GTF3A, GTF3C2, GUK1, GUSB, GYG1, GYPC, GZMA, GZMB, GZMH, GZMK, H2AZ1, H3-3B, HACD4, HAGH, HARS1, HDDC2, HEG1, HENMT1, HERPUD2, HIKESHI, HIP1, HLA-C, HLA-E, HMG20B, HMGB1, HMGN1, HMGN2, HMGXB4, HNRNPA1L2, HNRNPDL, HNRNPH1, HNRNPM, HOPX, HPGD, HPRT1, HSBP1L1, HSD17B10, HSH2D, HSP90AA1, HSP90B1, HSPD1, HSPE1, HTATIP2, IAH1, IARS1, ICAM2, ID2, IDH2, IDH3B, IDH3G, IDS, IER2, IFI35, IFITM1, IFITM3, IFT57, IGFBP4, IKBIP, IKBKB, IKBKG, IL12RB1, IL12RB2, IL2RB, IL7R, ILF2, IMP3, IMP4, IMPDH2, ING3, ING5, INIP, INPP5K, INTS12, INTS14, INTS6, IPO9, IRAK4, IRF3, ISCA1, ISG15, ISG20, ISG20L2, ITFG1, ITGA1, ITGAE, ITGB1BP1, ITGB3BP, ITK, ITM2A, ITM2C, ITPA, JAG2, JAK3, JPT1, KANSL2, KATNA1, KCTD9, KDM4C, KDM5B, KGD4, KIAA0232, KIF5B, KLF6, KLHL6, KLRB1, KLRC1, KLRC2, KLRC3, KLRD1, KLRF1, KLRK1, KMT2B, KMT2E, KPNA4, KRABD5, KRT81, KRT86, LAMTOR1, LARP4, LARP7, LAT2, LDLRAD4, LEMD3, LEO1, LEPROTL1, LETM1, LETMD1, LGALS1, LLGL2, LMAN1, LMAN2, LOC102724594, LPIN1, LPXN, LRPAP1, LSM1, LSM10, LSM4, LTAP1, LUZP1, LYAR, LYPLA2, MAD1L1, MAD2L2, MAF1, MAFF, MALSU1, MAN1A2, MANF, MAP2K2, MAP4, MAPK1, MARCHF9, MAST4, MATK, MBP, MCRS1, MDFIC, MDH1, MDH2, MEA1, MEAF6, MECP2, MED11, MED15, MED30, MEI1, MESD, METTL14, METTL23, MFGE8, MGAT5, MGST3, MIA2, MIB2, MICAL2, MICOS13, MIF4GD, MINDY2, MLEC, MLH3, MLLT3, MLST8, MLYCD, MMADHC, MOB1A, MOGS, MOV10, MPC1, MPC2, MPG, MPHOSPH10, MPST, MPV17, MRFAP1, MRFAP1L1, MRPL10, MRPL13, MRPL16, MRPL17, MRPL18, MRPL20, MRPL21, MRPL22, MRPL24, MRPL27, MRPL28, MRPL32, MRPL43, MRPL47, MRPL51, MRPL54, MRPL55, MRPL9, MRPS15, MRPS2, MRPS21, MRPS23, MRPS26, MRPS30, MRPS34, MRPS6, MRPS7, MSI2, MT-ATP6, MT-CO1, MT-CO2, MT-CO3, MT-CYB, MT-ND1, MT-ND2, MT-ND4, MTDH, MTF2, MTFP1, MTIF2, MTLN, MTX2, MXRA7, MYADM, MYDGF, MYG1, MYH10, MYL12A, MYL12B, MYO9A, NAA10, NAALADL1, NABP2, NAE1, NARF, NAXE, NBDY, NCALD, NCAM1, NCBP2AS2, NCR1, NDFIP1, NDUFA10, NDUFA8, NDUFAB1, NDUFAF3, NDUFB1, NDUFB10, NDUFB5, NDUFS2, NDUFS3, NDUFS8, NEK2, NFKBIA, NFKBID, NFU1, NGDN, NHLRC3, NHP2, NIPAL3, NIPSNAP1, NIT1, NIT2, NKAP, NKAPD1, NKG7, NME1, NME3, NMUR1, NOB1, NOL4L, NOL8, NOP56, NOP58, NPAT, NPM1, NPRL2, NR4A2, NR4A3, NRBF2, NRDE2, NSFL1C, NSMCE1, NSUN4, NSUN5, NUBP2, NUCB2, NUDC, NUDCD2, NUDT14, NUDT16L1, NUDT19, NUDT21, NUDT4, NUDT5, NUMA1, NUP93, NUTF2, NXT1, OCIAD2, ODF2L, ORC2, OSBPL3, OSER1, OSGEP, OSTF1, OTUB1, OTUD7B, PABIR1, PARK7, PARVB, PBDC1, PCID2, PCMT1, PCSK7, PDAP1, PDCD2, PDCD6, PDCD7, PDCL3, PDE4A, PDE6D, PDHA1, PDXDC1, PDZD11, PDZD8, PEBP1, PECR, PER2, PEX16, PEX26, PFDN2, PGAP2, PGK1, PGP, PGPEP1, PGRMC2, PHAX, PHB1, PHB2, PHF11, PHF5A, PHKG2, PHLDA1, PHTF1, PHTF2, PHYH, PIGC, PIGT, PIH1D1, PIK3R1, PIN1, PITHD1, PITPNC1, PKNOX1, PLA2G6, PLAAT3, PLAAT4, PLEKHF1, PLEKHO1, PLGRKT, PLIN2, PLP2, PLPBP, PLSCR1, PNKP, PNP, POLD2, POLG, POLG2, POLR2B, POLR2E, POLR2F, POLR2G, POLR2J2, POLR2K, POLR2M, POLR3A, POLR3K, POP5, POP7, PPA1, PPIA, PPIE, PPIG, PPIH, PPM1A, PPP1CA, PPP1CB, PPP1R12B, PPP1R16B, PPP1R35, PPP2R2A, PPP2R2B, PPP2R5C, PPP4C, PPP6R1, PQBP1, PRDX1, PRDX2, PRDX4, PRDX5, PRELID1, PRF1, PRKAA1, PRKACA, PRKAG1, PRKAR2A, PRMT1, PRMT2, PRPF40A, PRR7, PRRC2C, PRXL2C, PSD4, PSIP1, PSMA3, PSMA4, PSMA5, PSMA7, PSMB1, PSMB10, PSMB2, PSMB4, PSMB5, PSMB6, PSMB7, PSMC2, PSMD11, PSMD4, PSMD7, PSMD8, PSMG3, PSPC1, PTMA, PTPN11, PTPN22, PTPN7, PTPRA, PUF60, PUM3, PWP1, PYURF, QDPR, QTGAL, QTRT1, R3HCC1, RAB11A, RAB18, RAB29, RAB2A, RAB5A, RAB8B, RAB9A, RABAC1, RABGAP1L, RAC2, RACK1, RAD1, RAE1, RALA, RALGAPB, RAMAC, RAMACL, RAMP1, RAN, RANBP1, RAP1GDS1, RASAL3, RASGEF1B, RBBP6, RBM10, RBM17, RBM33, RBM38, RBM4B, RBM8A, RBMS1, RBMX2, RBPJ, RC3H2, RCE1, RDH14, RDX, REEP5, RETREG2, RFX2, RFXANK, RGCC, RGPD2, RGS1, RGS19, RGS3, RHEB, RHOC, RHOF, RHOG, RIC8A, RIPK1, RIT1, RMDN1, RMDN3, RNASEH1, RNASEH2C, RNF10, RNF113A, RNF114, RNF115, RNF168, RNF24, RNF41, RNPEP, RPAP2, RPF1, RPIA, RPL10A, RPL13A, RPL14, RPL15, RPL18A, RPL19, RPL21, RPL26L1, RPL3, RPL4, RPL5, RPL6, RPL7, RPL7L1, RPL8, RPL9, RPLP0, RPP30, RPS19BP1, RPS2, RPS26, RPS3, RPS3A, RPS4X, RPS5, RPS7, RPSA, RPUSD3, RRAGA, RRAS2, RRP36, RRP8, RSF1, RSRC2, RTL8A, RTL8C, RTRAF, RUNX2, RUVBL1, RUVBL2, RWDD1, RXRA, RYK, SAMD3, SAMM50, SAMSN1, SAP30BP, SAR1A, SAR1B, SBDS, SCAF8, SCAMP3, SCAND1, SCAPER, SCCPDH, SCML4, SCNM1, SDF2, SDF2L1, SDHAF1, SDHB, SDHC, SDHD, SEC11A, SEC11C, SEC22C, SEC23B, SECISBP2, SECISBP2L, SELENOF, SELENOK, SELENOM, SELENOS, SELENOW, SENP7, SEPHS2, SEPTIN11, SEPTIN6, SEPTIN7, SEPTIN9, SERBP1, SERTAD1, SF3B3, SF3B5, SFXN1, SGF29, SGMS1, SGTA, SH2D1B, SH3BGRL3, SHARPIN, SHISAL2A, SIGIRR, SIKE1, SIL1, SIRAL2, SIRT7, SIVA1, SKA2, SKAP1, SKIC8, SKIL, SLA2, SLAMF7, SLC10A3, SLC12A2, SLC16A3, SLC1A4, SLC1A5, SLC25A12, SLC25A13, SLC25A3, SLC25A39, SLC25A46, SLC25A5, SLC35A4, SLC35B1, SLC35E1, SLC35F6, SLC39A10, SLC39A11, SLC3A2, SLC44A1, SLF1, SLFN12L, SLFN13, SLX9, SMAD2, SMAD7, SMC1A, SMC5, SMG9, SMIM12, SMIM15, SMYD3, SNAI3, SNAPC5, SNRNP25, SNRPB, SNRPC, SNRPD3, SNRPE, SNRPN, SNTB2, SNU13, SNX17, SNX5, SOCS1, SOD1, SOX4, SPAG1, SPAG7, SPCS1, SPDYE18, SPDYE21, SPDYE2B, SPDYE5, SPINK2, SPOP, SPRY2, SPTY2D1, SQSTM1, SRA1, SREK1IP1, SRGAP3, SRI, SRM, SRP14, SRP68, SRP72, SRSF5, SRSF7, SS18, SSB, SSBP2, SSNA1, SSR2, SSR3, SSR4, SSRP1, SSU72, ST3GAL1, ST8SIA4, STAM2, STAP1, STARD3NL, STARD9, STING1, STK39, STN1, STOML2, STRADA, STRIP1, STUB1, STX17, STX4, STX6, STYXL1, SUB1, SUCLG1, SUCLG2, SUGP1, SUMO1, SUMO2, SUSD3, SVIP, SYF2, SYNGR1, TAF13, TAF7, TAGLN2, TALDO1, TANC2, TBC1D10C, TBC1D20, TBC1D25, TBC1D7, TBCA, TBCB, TBCC, TBCD, TBL3, TBPL1, TCEA2, TCTA, TDRD3, TECPR1, TECR, TENT5C, TERF1, TES, TEX264, TFDP2, TGDS, THAP4, THAP5, THAP7, THEM4, THOC2, THOC3, THOC7, THRAP3, THUMPD1, THUMPD3, THYN1, TIAM1, TIMM17A, TIMM17B, TIMM50, TIMMDC1, TIMP1, TIPRL, TM2D3, TMCO1, TMED10, TMED4, TMED9, TMEM106C, TMEM11, TMEM126A, TMEM126B, TMEM134, TMEM140, TMEM147, TMEM14B, TMEM170A, TMEM183A, TMEM184B, TMEM185A, TMEM208, TMEM216, TMEM223, TMEM245, TMEM33, TMEM41A, TMEM50A, TMEM59, TMEM70, TMEM80, TMIGD2, TMX1, TMX2, TNFAIP3, TNFRSF11A, TNFRSF18, TNFRSF25, TNFRSF4, TNFSF10, TNFSF14, TNIK, TNRC18, TNRC6B, TOLLIP, TOMM22, TOMM5, TOR1A, TOR1AIP2, TOR2A, TOX2, TPGS1, TPGS2, TPI1, TPST2, TRA2A, TRA2B, TRAF5, TRAPPC2B, TRAPPC2L, TRAPPC3, TRAPPC6A, TRIM14, TRIM44, TRIP4, TRIR, TRNAU1AP, TSC22D2, TSC22D3, TSG101, TSLIG3C, TSN, TSPAN2, TSPAN31, TSPYL1, TSPYL2, TSR3, TSSC4, TTC14, TTC39B, TTC39C, TTF1, TUBA1B, TUBA1C, TUBA4A, TUBB4B, TUSC2, TXK, TXN2, TXNL1, U2AF1L4, UBA2, UBA6, UBB, UBC, UBE2B, UBE2G1, UBE2L6, UBE2N, UBE2S, UBXN4, UBXN6, UFC1, UFD1, UIMC1, UPF3A, UQCR10, UQCRC1, UQCRC2, UQCRFS1, UQCRHL, UQCRQ, UROD, UROS, USE1, USP1, USP11, USP22, USP33, UTP11, VAMP5, VAMP8, VDAC2, VDAC3, VKORC1, VMA21, VPS13A, VPS25, VPS41, VPS72, VRK1, VTI1A, WASF2, WASHC3, WASL, WBP1L, WDR13, WDR18, WDR33, WDR45, WDR48, WDR83, WHAMM, WTAP, XBP1, XCL1, XCL2, XRCC5, YARS1, YIF1A, YIPF6, YPEL2, YWHAB, YWHAQ, YY1AP1, ZBTB43, ZC3H12A, ZC3H14, ZC3H15, ZC3H8, ZCCHC17, ZCCHC2, ZFAND2A, ZFAND2B, ZFP36, ZFYVE28, ZMYND11, ZMYND19, ZNF136, ZNF226, ZNF24, ZNF250, ZNF331, ZNF43, ZNF44, ZNF513, ZNF524, ZNF557, ZNF562, ZNF568, ZNF581, ZNF600, ZNF611, ZNF622, ZNF654, ZNF677, ZNF683, ZNF706, ZNF814, ZNG1A, ZNG1B, ZNHIT1, ZNRD2, ZSWIM7
Column: NIHMS1624031-supplement-1624031_Supp_Tab4.xlsx-Cluster_40_SS2-Natural_Killer_T
Caption: SCN7A and glutamate receptor GRIA1 suggest alveolar fibroblasts are excitable cells with glutamatergic input (**Supplementary Table 4**)

Genes (539): AAK1, ABHD17A, ABI3, ACP1, ADAM8, ADD1, ADD3, ADGRE5, ADGRG1, ADRB2, AK5, AKNA, AKR1C3, AKT2, ANKRD11, ANXA6, AOAH, APBA2, APBB1IP, APMAP, APOBEC3G, APOL6, AREG, ARF6, ARGLU1, ARHGAP25, ARHGAP30, ARHGAP45, ARHGAP9, ARHGEF1, ARHGEF3, ARID4B, ARID5A, ARIH2, ARL4C, ARPC2, ARPC4, ARPC5L, ASCL2, ATM, B2M, B4GALT4, BBLN, BIN1, BIN2, BLOC1S4, BPGM, BPTF, BRD2, BTG1, BTG2, BTN3A1, BTN3A2, BTN3A3, C12orf75, C19orf12, C1orf174, C1orf21, C1orf56, CALM1, CALR, CARD11, CARD16, CASP8, CBLB, CCDC107, CCDC28B, CCDC69, CCDC88C, CCL3, CCL4L2, CCL5, CCM2, CCND3, CCSER2, CD160, CD164, CD244, CD247, CD300A, CD320, CD47, CD53, CD7, CD99, CDC42SE1, CDK2AP2, CELF2, CEMIP2, CEP78, CFLAR, CHMP1B, CHST12, CHST2, CIRBP, CISD3, CLEC2B, CLIC3, CLK1, CMC1, CNOT6L, CNPY2, COL6A2, COMMD7, CORO1A, COX19, CSNK1D, CST7, CTBP2, CTDSP1, CTSW, CX3CR1, CXCR2, CYB5B, CYCS, CYFIP2, CYRIB, CYTH1, CYTIP, DCAF11, DDIT4, DDX5, DEF6, DENND2D, DGKZ, DGUOK, DHRS3, DHRS7, DHX36, DIP2A, DNAJB6, DOK2, DTHD1, DTNBP1, DUSP2, EBP, EFHD2, EIF3G, EOMES, EPB41, EPC1, ETS1, EVL, F2R, FAM43A, FASLG, FBXW5, FCGR3A, FCMR, FCRL6, FGD3, FGFBP2, FGR, FHL3, FKBP11, FOXN3, FYN, G6PD, GATAD2A, GBP2, GFOD1, GIMAP1, GIMAP4, GIMAP6, GIMAP7, GK5, GNG2, GNLY, GNPTAB, GOLGA7, GPAA1, GPATCH8, GPR65, GPSM3, GSAP, GTF3A, GTF3C1, GUK1, GYPC, GZMA, GZMB, GZMH, GZMM, H1-3, HAVCR2, HBA1, HCST, HDDC2, HELZ, HENMT1, HIPK2, HLA-A, HLA-B, HLA-C, HLA-E, HLA-F, HMGN3, HMOX2, HOPX, HOXB2, HOXB4, HSH2D, ICAM2, ICAM3, ID2, IDI1, IER2, IFI16, IFITM1, IFITM2, IGF2R, IGFBP7, IKZF1, IL12RB1, IL16, IL18RAP, IL2RB, IL2RG, ILKAP, IMP3, IQGAP2, IRF1, IRF9, ISG20, ITGA4, ITGAE, ITGAL, ITGB2, ITGB7, JAK1, KDM5A, KIR2DL4, KIR3DL1, KIR3DL2, KLF13, KLF2, KLF3, KLHDC3, KLHDC4, KLRB1, KLRC1, KLRC2, KLRC3, KLRD1, KLRF1, KMT2E, LAIR2, LASP1, LBH, LCK, LIMD2, LITAF, LPCAT1, LRP10, LUC7L3, LY6E, LYAR, MACF1, MAF1, MAFF, MAPK1, MAPRE2, MATK, MBP, MCTP2, MECP2, MED10, MEX3C, MFNG, MGAT4A, MIB2, MIF4GD, MLLT6, MOAP1, MOB2, MPHOSPH8, MRPL10, MSN, MTSS1, MVD, MYBL1, MYLIP, MYO1F, MYOM2, N4BP2L2, NAALADL1, NAP1L4, NARF, NCALD, NCBP2AS2, NCOA7, NCOR1, NCR3, NFATC3, NHERF1, NKG7, NMUR1, NPRL2, NR4A2, OFD1, OGA, ORMDL1, OSBPL5, OSTF1, P4HB, PAIP2, PARP8, PAXX, PDAP1, PDCD7, PDE4D, PDGFD, PDIA3, PFN1, PHB1, PIK3IP1, PIK3R1, PIN1, PIP4K2A, PITPNC1, PKN1, PLAAT4, PLAC8, PLEK, PLEKHA1, PLEKHF1, PLEKHG3, PNISR, PNN, PNRC1, PNRC2, POLR2G, POLR3GL, PPP1CA, PPP1R18, PPP2R2B, PPP2R5A, PPP2R5C, PRDM1, PRF1, PRKACB, PRKCH, PRMT2, PRPF38B, PRR5, PRSS23, PSMB10, PSMB8, PSMB9, PSME1, PTGDR, PTGDS, PTGER2, PTGER4, PTPN12, PTPN2, PTPN22, PTPN4, PTPRA, PTPRC, PTPRCAP, PVRIG, PXN, PYCR2, PYHIN1, RAB27A, RAB29, RAB9A, RAC2, RALY, RAMP1, RANGRF, RAP1B, RASA2, RASA3, RASAL3, RASGRP2, RASSF1, RASSF4, RASSF5, RBL2, RBM25, RBM38, RBM39, RCN2, RFTN1, RGS3, RHOBTB3, RHOC, RHOF, RNF113A, RNF115, RNF125, RNF126, RNF166, RNF167, RNF213, RO60, RORA, RPA2, RPS26, RPS4Y1, RPS6KA1, RRAS2, RSBN1L, RUNX3, S1PR4, S1PR5, SAMD3, SAMD9, SASH3, SCGB1A1, SCGB3A1, SCLT1, SDF2, SDF4, SELENOT, SELPLG, SEPHS2, SEPTIN1, SEPTIN7, SEPTIN9, SFTPC, SH2D1A, SH2D1B, SH2D2A, SH3BP5, SHFL, SIGIRR, SIGLEC7, SIPA1, SIRT2, SKAP1, SLA, SLA2, SLAMF6, SLAMF7, SLC15A4, SLC38A1, SLC44A2, SLFN5, SMN1, SNRPB, SORL1, SPN, SPON2, SPSB3, SRPK2, SRSF11, SRSF8, SSNA1, SSR2, ST3GAL4, ST6GALNAC6, STARD3NL, STAT4, STK10, STK17A, STK38, STK4, STUB1, SUN2, SYNE1, SYNE2, SYNGR1, SYTL1, SYTL3, TADA3, TAGAP, TAP1, TAPBP, TARP, TBC1D10C, TBCC, TBX21, TCEAL8, TCF25, TERF1, TERF2IP, TES, TFDP2, TGFB1, THEMIS2, THRAP3, TIGIT, TLE1, TLE5, TMEM109, TMEM71, TMIGD2, TNFRSF14, TNFRSF18, TNFRSF1B, TPST2, TRABD, TRAF3IP3, TRAPPC1, TRAPPC10, TRAPPC6A, TRIM22, TSC22D4, TSEN54, TSPAN32, TSPYL2, TSR2, TTC14, TTC38, TXK, TXNIP, UBB, UBE2E3, UBE2F, UCHL5, UCP2, UNC13D, USP28, UTRN, VAMP2, VAV3, VPS16, VPS37B, WASF2, WIPF1, XBP1, XCL2, YPEL1, YPEL3, ZAP70, ZBP1, ZBTB16, ZBTB38, ZBTB44, ZCCHC17, ZFP36, ZFP36L2, ZNF22, ZNF276, ZNF655, ZNF830
Column: NIHMS1624031-supplement-1624031_Supp_Tab4.xlsx-Cluster_41-Natural_Killer
Caption: SCN7A and glutamate receptor GRIA1 suggest alveolar fibroblasts are excitable cells with glutamatergic input (**Supplementary Table 4**)

Genes (1567): ABCB1, ABCD4, ABHD17A, ABHD4, ABI3, ABT1, ACAA2, ACOT13, ACP1, ADA, ADAM10, ADAM15, ADD1, ADGRG1, ADGRG5, ADH5, ADI1, ADRB2, AEN, AGPAT4, AHCYL1, AHSA1, AIP, AKAP13, AKAP7, AKNA, AKR1B1, AKR1C3, AKR7A2, ALG12, ALG3, ALG5, ALOX5AP, ALYREF, ANAPC11, ANAPC13, ANTKMT, ANXA2R, ANXA4, AOAH, AP3S1, AP4B1, APBA2, APBB1, APBB1IP, APMAP, APOBEC3C, APOBEC3G, APOL2, APOL6, APRT, ARB2A, AREG, AREL1, ARF5, ARHGDIA, ARHGDIB, ARHGEF9, ARID3B, ARIH2, ARL16, ARL4C, ARL6IP5, ARMC6, ARPC1B, ARPC2, ARPC5L, ASB8, ASL, ATAD5, ATE1, ATG12, ATG4B, ATG5, ATL3, ATP1B3, ATP2B4, ATP5F1A, ATP5F1B, ATP5F1C, ATP5MC3, ATP5MF, ATP5PB, ATP6V0D1, ATP6V0E1, ATP6V1D, ATP6V1E1, ATP7A, ATP8A1, ATPAF2, ATR, ATRAID, ATXN7, AUH, AUP1, AUTS2, AXIN1, B2M, B3GALT6, B3GAT3, B3GNT7, B4GALT1, B4GALT4, BABAM2, BAG1, BAK1, BANF1, BAX, BBS4, BBX, BCAP31, BCAS2, BCAS3, BCCIP, BCL2L1, BCR, BDH2, BECN1, BEX4, BIN1, BIN2, BLVRA, BMAL1, BNC2, BPGM, BPNT2, BRD3, BRF1, BRK1, BSDC1, BSG, BST2, BTBD6, BTN3A1, BTN3A2, BUD23, BZW1, C12orf75, C14orf119, C16orf54, C19orf12, C19orf53, C1GALT1C1, C1orf122, C1orf174, C1orf21, C1orf35, C1orf52, C1orf56, C22orf39, C2orf68, C2orf76, CA5B, CACUL1, CALM1, CAMLG, CAPN15, CAPZA1, CAPZB, CARD11, CARD16, CASP10, CASP4, CASP8AP2, CBLB, CBR4, CBX6, CCDC107, CCDC12, CCDC137, CCDC14, CCDC167, CCDC28A, CCDC32, CCDC59, CCDC88C, CCDC97, CCL5, CCND3, CCNDBP1, CCNH, CCNT1, CCSER2, CCT2, CCT7, CCZ1, CD160, CD226, CD244, CD247, CD2AP, CD2BP2, CD300A, CD320, CD38, CD47, CD53, CD58, CD63, CD69, CD7, CD72, CD96, CDADC1, CDC26, CDC34, CDC42SE1, CDC5L, CDC73, CDIPT, CDK2AP2, CDK5RAP2, CDKN2D, CDYL, CEMIP2, CENPX, CEP126, CEP250, CEP78, CERS4, CFAP20, CFAP97, CHCHD1, CHCHD2, CHCHD3, CHD6, CHD8, CHIC2, CHID1, CHLSN, CHMP1B, CHMP5, CHST11, CHST12, CHST2, CHTOP, CIAO1, CIAPIN1, CIB1, CINP, CITED2, CKAP5, CKS1B, CLASP1, CLEC2B, CLIC3, CLK1, CLNS1A, CLPP, CMC1, CMKLR1, CNNM3, CNOT2, CNOT6L, CNOT9, CNP, COA3, COA4, COA8, COG3, COLQ, COMMD1, COMMD10, COMMD4, COMMD5, COMMD7, COMMD9, COPS5, COPS6, COPZ1, COQ10A, COQ7, COX11, COX14, COX4I1, CPNE1, CPQ, CPSF6, CRELD1, CRELD2, CREM, CRIPT, CRNKL1, CRY1, CRYZ, CRYZL1, CSK, CSNK1G2, CST7, CTPS1, CTSC, CTSW, CUEDC2, CUL1, CX3CR1, CXCR4, CXXC5, CYB561D2, CYB5B, CYB5D2, CYBA, CYC1, CYCS, CYP20A1, CYP2R1, CYTIP, CZIB, DAB2, DAD1, DBI, DCAF16, DCAF5, DCAF7, DCAKD, DCLRE1C, DCPS, DCTN2, DCTN3, DCTPP1, DCUN1D5, DCXR, DDB2, DDIT4, DDOST, DDRGK1, DDX19B, DDX23, DDX41, DDX50, DECR1, DELE1, DENND1B, DENND2B, DENND2D, DENND4C, DENND6A, DERL2, DESI2, DGCR8, DGKQ, DGKZ, DHCR24, DHRS3, DHRS7, DIS3L, DLST, DMAC2, DMAC2L, DNAH1, DNAJA1, DNAJB12, DNAJB6, DNAJC1, DNAJC15, DNAJC16, DNAJC19, DNAJC3, DNAJC8, DNASE2, DNTTIP2, DOK2, DONSON, DPAGT1, DPM1, DPM2, DPP9, DPY30, DR1, DRG1, DRG2, DSTN, DTHD1, DTNBP1, DTYMK, DUS3L, DUSP2, DYNLRB1, DYNLT1, DYRK2, EAF1, EAPP, EBP, ECHDC1, EDF1, EFHD2, EID1, EIF1, EIF1AX, EIF2B1, EIF2S1, EIF3F, EIF3G, EIF3I, EIF3M, EIF4E2, EIF5, EIF6, ELF4, ELMO2, ELMOD3, ELOA, ELOF1, ELOVL1, ELOVL6, ELP5, ELP6, EMC10, EMC3, EMC4, EMC7, EML3, ENC1, ENO1, ENOSF1, ENPP4, ENSA, EOLA2, EOMES, ERCC1, ERGIC3, ERH, ERP29, ETFA, ETS1, EVL, EXOSC1, EXOSC9, EYA3, F2R, FAM162A, FAM177A1, FAM222B, FAM32A, FAM53C, FAM8A1, FANCA, FASLG, FBXL15, FBXO25, FBXO31, FBXO32, FBXO6, FBXO7, FBXO9, FBXW4, FCER1G, FCGR3A, FCRL6, FDPS, FERMT3, FEZ1, FGFBP2, FIBP, FIG4, FIS1, FKBP11, FN3KRP, FNBP1, FNTA, FOSL2, FOXK1, FOXO1, FTSJ1, FUNDC2, FXYD5, FYN, GAB3, GABARAPL1, GABPB2, GADD45GIP1, GALM, GALNT10, GALNT2, GAN, GAPDH, GATAD2A, GATD3, GBA2, GBP4, GDE1, GEMIN7, GET3, GFOD1, GIMAP4, GIMAP7, GK5, GLB1, GLCCI1, GLG1, GLRX, GLRX5, GLT8D1, GLTP, GMCL1, GNG2, GNGT2, GNLY, GNPTAB, GNPTG, GORASP2, GOSR1, GPATCH8, GPHRB, GPKOW, GPN1, GPR141, GPR65, GPS1, GRHPR, GSAP, GSE1, GSR, GSS, GSTM2, GSTO1, GSTP1, GTF2A2, GTF2E2, GTF3A, GTF3C1, GUK1, GYPC, GZMA, GZMB, GZMH, GZMM, H2AJ, H2AX, H3-3B, HACD4, HAGH, HAVCR2, HAX1, HDAC3, HDAC4, HDDC2, HEATR5B, HENMT1, HERC6, HES6, HIKESHI, HIPK2, HLA-B, HLA-C, HMG20A, HMGB2, HMGCS1, HMGN3, HMGXB4, HNRNPA1L2, HNRNPH1, HOPX, HOXB2, HSBP1L1, HSD17B10, HSH2D, HSP90AA1, HSPE1, IAH1, ICAM2, ID2, IDH2, IDH3B, IDH3G, IFI35, IFITM1, IFNGR1, IFT38, IFT43, IFT52, IGBP1, IGFBP7, IK, IKBIP, IKBKG, IL12RB1, IL27RA, IL2RB, IL2RG, ILF2, ILKAP, ILRUN, IMMT, IMP3, ING4, INIP, INPP4A, INTS11, INTS15, IP6K2, IQGAP2, IRAK4, IRF5, ISCA1, ISCA2, ISG15, ISG20, ISG20L2, ITCH, ITGA4, ITGAE, ITGAL, ITGAM, ITGB2, ITGB3BP, ITPA, JADE1, JAK1, JAKMIP2, JMJD6, KANSL3, KCTD10, KDELR2, KDM5A, KDM5B, KEAP1, KIF13B, KIF21A, KIF3A, KIN, KIR2DL5B, KIZ, KLF12, KLHDC4, KLHL18, KLRB1, KLRC1, KLRC2, KLRC3, KLRC4-KLRK1, KLRD1, KLRF1, KLRK1, KRABD4, KRABD5, KRI1, KRTCAP2, LAMTOR2, LARP7, LASP1, LATS2, LAX1, LBH, LCK, LCMT1, LCOR, LETM1, LGALS9B, LGR6, LITAF, LLGL2, LMAN1, LMAN2, LMO4, LPAR5, LPCAT1, LPIN1, LRPAP1, LRRC14, LRRC8A, LSM10, LSM12, LSM14A, LSM3, LTBP3, LUZP1, LYAR, LYRM2, MAD2L2, MADD, MAFF, MAGOH, MAK16, MALSU1, MANF, MAP2K2, MAP4K5, MAP7D3, MAPK1, MAPK13, MAPRE1, MAPRE2, MARK3, MAST3, MATK, MBP, MCM3, MCM9, MCTP2, MDH1, MDH2, ME2, MEA1, MEAF6, MED10, MED11, MED23, MED27, MED29, MED30, MED31, MED6, MED8, MESD, METRNL, METTL23, METTL26, METTL2A, METTL5, MFNG, MGAT4A, MGMT, MICOS13, MIEN1, MIF4GD, MLC1, MLLT3, MNAT1, MOB1A, MOGS, MOSPD3, MPC1, MPG, MPHOSPH6, MPHOSPH8, MPHOSPH9, MPLKIP, MPST, MRE11, MRFAP1, MRPL1, MRPL10, MRPL11, MRPL13, MRPL14, MRPL16, MRPL18, MRPL19, MRPL2, MRPL20, MRPL22, MRPL24, MRPL34, MRPL36, MRPL37, MRPL39, MRPL40, MRPL43, MRPL48, MRPL49, MRPL54, MRPL55, MRPS10, MRPS11, MRPS14, MRPS15, MRPS16, MRPS21, MRPS23, MRPS31, MRPS33, MRPS34, MRPS35, MRTO4, MT-ATP6, MT-CO1, MT-CO2, MT-CO3, MT-CYB, MT-ND4, MT1F, MT2A, MTF2, MTFP1, MTIF3, MTPAP, MVB12A, MVD, MXD4, MXRA7, MYBL1, MYDGF, MYG1, MYL12A, MYL12B, MYOM2, MZF1, NAGLU, NAPA, NARF, NAXE, NBEAL1, NBN, NCALD, NCAM1, NCBP2AS2, NCK1, NCOA5, NCOA7, NDUFA10, NDUFA12, NDUFA2, NDUFA8, NDUFA9, NDUFAB1, NDUFAF4, NDUFAF8, NDUFB10, NDUFB11, NDUFB7, NDUFS4, NDUFS8, NF2, NFAT5, NFATC2, NFKBIA, NFU1, NGDN, NHERF1, NHP2, NIPAL3, NKAPD1, NKG7, NKIRAS2, NLRC3, NME3, NME6, NME8, NMRK1, NMUR1, NOLC1, NOP56, NOSIP, NPC1, NPRL2, NR1D2, NR4A2, NRBP1, NSA2, NSG1, NSL1, NSUN3, NSUN4, NT5C, NTPCR, NUB1, NUBP2, NUCB2, NUDC, NUDCD2, NUDT1, NUDT19, NUDT4, NUDT5, NUFIP2, NUP42, NUP85, NUP98, OARD1, OCEL1, ODF2, OFD1, OGG1, OGT, OPTN, ORMDL3, OSBPL5, OSER1, OSGEP, OSTC, OSTF1, OTUD7B, OTULINL, OXLD1, OXSR1, PAFAH2, PAIP2, PAM, PANK2, PARK7, PARP16, PATL1, PATL2, PAXX, PBDC1, PCGF5, PCID2, PCMT1, PCMTD1, PCNA, PCNT, PCNX4, PCSK5, PCYT1A, PDCD2, PDCD6, PDCL3, PDE6B, PDE6D, PDGFD, PDHB, PDIA3, PDS5B, PDZD4, PEF1, PEPD, PEX2, PEX39, PFDN1, PFN1, PGAM1, PGM1, PGP, PGPEP1, PHAX, PHB1, PHF11, PHF20, PHF5A, PHKG2, PHPT1, PHTF1, PIGH, PIGP, PIGS, PIGT, PIGX, PIK3C3, PIK3R1, PILRB, PIN1, PIP4K2A, PITHD1, PITPNC1, PITRM1, PJA2, PLAAT3, PLAAT4, PLAC8, PLCG2, PLEK, PLEKHA1, PLEKHF1, PLEKHG3, PLRG1, PMAIP1, PNKD, PNN, POFUT4, POGLUT1, POLB, POLR1D, POLR1F, POLR2B, POLR2C, POLR2F, POLR2G, POLR2L, POLR3C, POLR3GL, POLR3K, POP4, POP5, POP7, PPA2, PPCS, PPIA, PPIB, PPIE, PPIL2, PPM1G, PPM1K, PPM1L, PPP1CA, PPP1R16B, PPP1R7, PPP2R1A, PPP2R2B, PPP2R2D, PPP2R3C, PPP2R5C, PPP4C, PRCP, PRDM1, PRDX4, PRDX5, PRF1, PRKCH, PRKD3, PRKX, PRMT2, PRPF38B, PRPSAP1, PRR5L, PRSS23, PSD4, PSMA3, PSMA4, PSMA5, PSMA7, PSMB1, PSMB10, PSMB2, PSMB4, PSMB5, PSMB6, PSMB7, PSMC1, PSMC2, PSMC3, PSMD11, PSMD13, PSMD14, PSMD4, PSMD6, PSMD7, PSMD8, PSMD9, PSMF1, PSMG3, PTGDR, PTGDS, PTGER2, PTGER4, PTPMT1, PTPN11, PTPN12, PTPN22, PTPN4, PTPRJ, PTRHD1, PUF60, PURA, PYHIN1, PYROXD2, R3HCC1, RAB11A, RAB21, RAB27A, RAB29, RAB4A, RAB5C, RAB5IF, RAB8B, RAB9A, RABEP2, RABEPK, RABL2B, RAC2, RAD1, RAD9A, RAE1, RALBP1, RALGAPA1, RALGDS, RALY, RAN, RAP1B, RAP1GAP2, RAP1GDS1, RAP2B, RAPGEF1, RARS1, RARS2, RASA2, RASSF1, RASSF4, RBBP5, RBM33, RBM39, RBM4, RBM8A, RBX1, RC3H2, RCN2, RDX, REEP4, REEP5, REST, REXO2, RFC1, RFC2, RFTN1, RFXANK, RGS3, RHBDD1, RHOBTB3, RHOC, RIPK2, RMDN3, RNASEH1, RNF113A, RNF115, RNF125, RNF126, RNF135, RNF168, RNF20, RNF38, RNF7, RNPS1, RO60, RORA, RPA2, RPAIN, RPAP2, RPE, RPF1, RPL21, RPL26L1, RPL6, RPL7, RPL7L1, RPL9, RPS19BP1, RPS27L, RPSA, RPUSD3, RRAGA, RRAS2, RRP15, RRP36, RRP8, RSRC2, RSU1, RTCA, RTCB, RTL6, RTRAF, RUFY2, RUNX3, S1PR5, SAE1, SAMD3, SAP18, SAR1A, SAR1B, SCLT1, SCNM1, SCO1, SCP2, SDF2, SDF2L1, SDHAF1, SDHB, SDHC, SEC11A, SEC13, SEC61G, SECISBP2, SEL1L, SELENOK, SELENOT, SELENOW, SELPLG, SEMA4C, SENP2, SENP5, SEPTIN6, SEPTIN7, SERBP1, SERP1, SERPINB6, SERTAD1, SET, SF3B5, SFT2D1, SGMS1, SGPL1, SH2D1B, SH2D2A, SH3KBP1, SIGIRR, SIGLEC7, SIKE1, SIL1, SIRT3, SIRT6, SIVA1, SKA2, SKAP1, SKP1, SLA2, SLAMF6, SLAMF7, SLBP, SLC10A3, SLC14A1, SLC15A4, SLC16A3, SLC16A7, SLC17A5, SLC25A11, SLC25A17, SLC25A20, SLC25A3, SLC25A38, SLC25A42, SLC25A45, SLC25A5, SLC35A4, SLC35B1, SLC35B2, SLC35B3, SLC35F5, SLC35F6, SLC39A11, SLC39A13, SLC39A9, SLC4A1AP, SLC4A7, SLC50A1, SLC61A1, SLFN12L, SLFN13, SLU7, SMAP1, SMARCA2, SMARCD1, SMC3, SMIM12, SMIM14, SMIM19, SMPD1, SMYD3, SNAI3, SNAPC5, SNAPIN, SNF8, SNRNP35, SNRNP40, SNRNP70, SNRPB, SNRPD2, SNRPD3, SNRPE, SNTB1, SNTB2, SNU13, SNX17, SOCS1, SOD1, SPCS2, SPDYE21, SPDYE2B, SPDYE6, SPN, SPON2, SPOP, SPRING1, SRA1, SRI, SRP14, SRPK2, SRPRB, SRSF3, SRSF7, SS18L2, SSB, SSBP1, SSBP3, SSH1, SSNA1, SSR2, SSR4, ST3GAL4, ST8SIA4, STARD3NL, STAU2, STEEP1, STN1, STOM, STOML2, STUB1, STX18, STX8, STYXL1, SUCLG1, SUCLG2, SUCO, SUMF2, SUMO1, SUMO3, SUPT7L, SUPV3L1, SUSD6, SVBP, SYAP1, SYF2, SYNE1, SYNE2, SYNGR1, SYT11, SYTL2, SYTL3, TAF11, TAF12, TAF13, TAF3, TAPBPL, TBC1D15, TBC1D31, TBCB, TBCC, TBK1, TBPL1, TBX21, TBXAS1, TCEAL8, TCHP, TCOF1, TECR, TENT4B, TENT5A, TENT5C, TERF1, TERF2IP, TES, TEX10, TEX264, TFDP2, TGFBR1, TGFBR3, THOC7, THRAP3, THUMPD1, TIGIT, TIMM10B, TIMM13, TIMM17A, TIMM29, TIMM44, TIMM8B, TIMMDC1, TIPARP, TIPE2, TLE1, TM2D1, TM2D3, TMCO1, TMED10, TMED3, TMED4, TMED5, TMED9, TMEM101, TMEM106C, TMEM107, TMEM11, TMEM126A, TMEM126B, TMEM134, TMEM138, TMEM140, TMEM160, TMEM161B, TMEM179B, TMEM183A, TMEM192, TMEM203, TMEM208, TMEM222, TMEM223, TMEM230, TMEM243, TMEM248, TMEM41A, TMEM50A, TMEM59, TMEM80, TMF1, TMIGD2, TMSB4X, TMT1A, TNIP2, TNPO3, TNRC18, TNRC6B, TOMM20, TOR1A, TOR1AIP2, TP53RK, TPGS1, TPGS2, TPI1, TPRKB, TPST2, TRAF2, TRAK2, TRANK1, TRAPPC2, TRAPPC2L, TRAPPC3, TRAPPC6A, TRIB2, TRIM13, TRIM14, TRIM21, TRIR, TRMO, TRMT10C, TRMT112, TRMT61B, TRMU, TRNAU1AP, TRRAP, TSEN15, TSEN54, TSG101, TSPAN2, TSPYL1, TSR2, TTC22, TTC38, TTC9C, TTF1, TUBB4B, TUFM, TULP4, TXK, TXN2, TXNDC12, TXNDC17, TYROBP, U2AF2, UAP1, UBA2, UBAP2L, UBB, UBC, UBE2B, UBE2E3, UBE2F, UBE2G1, UBE2J1, UBE2L3, UBE2L6, UBE2Q1, UBIAD1, UBL4A, UBL7, UBOX5, UBXN4, UCHL5, UCP2, UFC1, UNC119, UNK, UPF3A, UPF3B, UQCR11, UQCRC1, UQCRC2, UQCRFS1, UQCRH, UQCRHL, UQCRQ, URM1, UROD, UROS, USE1, USP14, USP28, USP36, USP47, USP7, UTP11, VAMP4, VAMP5, VAMP8, VAPB, VAV3, VBP1, VKORC1, VPS16, VPS25, VPS26B, VPS29, VPS36, VPS72, VRK3, VTA1, VTI1B, WASHC3, WBP1L, WDR37, WDR45, WDR54, WDR74, WIPF2, XBP1, XCL1, XPA, XPNPEP1, XRN2, XTBD1, YARS1, YBEY, YES1, YIF1A, YKT6, YPEL1, YTHDF2, YWHAB, YWHAQ, YY1, ZAP70, ZBED4, ZBP1, ZBTB16, ZBTB21, ZBTB24, ZBTB40, ZBTB44, ZC3H13, ZC3H15, ZC3H6, ZC3HAV1, ZCCHC17, ZCRB1, ZDHHC12, ZDHHC2, ZDHHC20, ZDHHC24, ZDHHC4, ZER1, ZFAND2A, ZFP36, ZFR, ZFX, ZFYVE27, ZFYVE28, ZMAT5, ZMPSTE24, ZMYM5, ZMYND8, ZNF121, ZNF224, ZNF226, ZNF264, ZNF286A, ZNF32, ZNF326, ZNF331, ZNF383, ZNF397, ZNF429, ZNF43, ZNF431, ZNF451, ZNF562, ZNF581, ZNF595, ZNF600, ZNF611, ZNF622, ZNF773, ZNF786, ZNF808, ZNF814, ZNF830, ZNF831, ZNF91, ZNG1B, ZNRD2, ZPR1, ZSWIM7
Column: NIHMS1624031-supplement-1624031_Supp_Tab4.xlsx-Cluster_41_SS2-Natural_Killer
Caption: SCN7A and glutamate receptor GRIA1 suggest alveolar fibroblasts are excitable cells with glutamatergic input (**Supplementary Table 4**)

Paper: PMC7704697 (part 22 of 30)
